Gene lists read by software from the paper's tables and supplementary files (Rummagene). Names were converted to human gene symbols, whatever the organism studied; row order is not kept.

Genes (8): ERCC4, ERCC5, XPC, ERCC1, ERCC2, ERCC3, GTF2H5, XPA
Column: jci-135-195731-s002.pdf-0-Unnamed_1

Paper: PMC12618057
